Paper: PMC11648971
Gene lists read by software from the paper's tables and supplementary files (Rummagene). Names were converted to human gene symbols, whatever the organism studied; row order is not kept.

Column: JCMM-28-e70206-s008.xlsx-Supplementary_table_1-Unnamed_1
Genes (110): ACAP1 AFF3 AHNAK ANK3 APP ARHGAP15 ARMH1 ATP5ME ATP5MK ATP8A1 AUTS2 BIRC3 CALM1 CCDC200 CCDC88A CCL4 CCNH CD52 CD69 CD74 CDC14A CDK6 CERS6 CLIC3 COX6C CROCC CRYBG1 CST3 CSTA CTSW DDX3X DDX5 DNAJA1 DNAJB1 DOK2 DUSP1 DUSP2 ERCC1 FAM177A1 FHIT FOS FOSB GPRIN3 GZMB H1-10 H2AC6 HLA-DRB1 HMGB1 HMGB2 HMGN2 HOOK2 HOPX HSPA1B HSPH1 IFITM1 IL32 IL7R INPP4B JUN JUNB KCNQ5 KDM6A KLF6 KLRG1 LRMDA LTB LYZ MT-ATP8 MT-ND2 MT-ND3 MT2A NFKBIA PAG1 PBX4 PELI1 PLCL1 PPP1R15A RBM3 RORA RPL31 RPL36A RPL41 RPS10 RPS20 RPS26 RPS4X S100A4 SAMSN1 SERTAD1 SKAP1 SOCS3 SOX4 SPON2 STAT3 STMN1 SYNE2 TCF4 TEX14 TIMP1 TNFAIP3 TNIK TSC22D3 TTC39C TUBA1B TUBB TXNIP YPEL5 ZBTB16 ZFP36L1 ZNF331
